Paper: PMC10752514
Gene lists read by software from the paper's tables and supplementary files (Rummagene). Names were converted to human gene symbols, whatever the organism studied; row order is not kept.

Column: pgen.1011080.s009.xlsx-Table_S3-1-Table_S3-1_Screening_results_by_comparing_PGCLC_vs_PGCLC_-_and_iMeLC_rep_1; pgen.1011080.s009.xlsx-Table_S3-2-Table_S3-2_Screening_results_by_comparing_PGCLC_vs_PGCLC_-_and_iMeLC_rep_2; pgen.1011080.s009.xlsx-Table_S3-3-Table_S3-3_Screening_results_by_comparing_PGCLC_vs_PGCLC_-_and_iMeLC_rep_1_and_rep_2
Caption: **S3 Table**  Screening results by comparing PGCLC(+) vs. [PGCLC(-) and iMeLC].(XLSX)  Click here for additional data file
Genes (421): AASS ABCA4 ABHD12B ACE ACSF2 ACTA1 ACTG2 ADAM19 ADAM8 ADAMTS19 ADM ADTRP ALOX5 AMER2 ANGPTL4 ANHX ANKRD2 ANKRD55 AP1M2 APELA ARRB1 ARRDC4 ATP10A ATP6V0A4 ATP7B BCAT1 BNC1 BRDT C1orf115 C1orf21 C1orf226 C5orf47 CA14 CA2 CACHD1 CACNA2D2 CALB1 CAPN13 CAV1 CAVIN3 CCKBR CCN1 CCNO CD109 CD200 CD24 CD38 CDC50B CDCP1 CDH1 CDH4 CDH5 CDKN2C CDX1 CER1 CFAP251 CFAP95 CHCHD2 CHI3L2 CLDN3 CLDN4 CLEC4D CLU COL18A1 COL1A1 COL23A1 COL26A1 COL6A1 COLEC12 COMT COTL1 CPXM2 CRABP1 CRHBP CRIP1 CRIPTO CTSC CXCR4 CYP1B1 CYP26A1 CYYR1 DACT2 DAZL DBNDD1 DBNDD2 DCAF4L1 DCAF4L2 DDAH1 DDX4 DDX43 DEFB1 DEPP1 DLL1 DMKN DMRT1 DND1 DNMT3B DOCK2 DPPA3 DPPA5 DUSP6 EFNA5 EGFR EID3 ELAVL2 ELOVL3 EOMES EPB41L3 EPHA2 ESAM ETS2 ETV5 EZHIP FAM124B FAM162B FAM20A FAM20C FAM9C FBXO15 FGFBP3 FHL1 FLT1 FMN2 FNDC4 FNDC5 FRAS1 FST FUCA1 FXYD3 FXYD6 FZD2 FZD7 GABRA3 GAL GATA4 GFPT2 GIP GJA1 GLIPR1L1 GLIPR2 GMPR GNG4 GPC3 GPC4 GPC6 GPR176 GPRC5A GPX2 GSN GSTA1 GSTA2 GSTA3 GSTA4 GTSF1 GULP1 HAPLN1 HAS2 HENMT1 HLA-DPA1 HLA-DPB1 HLA-DQB1 HMGA2 HORMAD1 HOXA1 HOXA7 HOXB2 HOXB3 HPGD HS6ST1 ID3 IFI16 IFITM1 IFITM2 IFITM3 IGF1 IL12B IL6R IL6ST INSYN2B IRX2 IRX4 IRX6 ITGB4 KANK3 KANK4 KCNMB1 KCNQ2 KCNV2 KCTD14 KHDC3L KIF1A KLF4 KLHL13 KLRB1 KRT19 LAD1 LAMA4 LBH LCK LCP1 LDB2 LDLR LDOC1 LEFTY2 LIN28B LIN7A LPIN1 LRAT LRRN1 LUZP4 MAEL MAGEA12 MAGEA3 MAGEA4 MAGEA6 MAGEB1 MAGEB2 MAGEC3 MAN1C1 MAP7D2 MARCKS MBP MEIOB MEIS3 MGLL MGST1 MIA MT1F MT2A MYZAP NANOS3 NECAB1 NEFM NELL2 NETO1 NLRP2 NLRP7 NLRP9 NOTCH3 NRCAM NRK NTS OCIAD2 OLFML3 OOEP OTX2 OVOL2 P2RY1 PABIR3 PCDH18 PCDH7 PCDHB7 PCP4L1 PCSK1N PDPN PDZD4 PEA15 PFKP PIWIL1 PIWIL2 PKP3 PLAAT3 PLBD1 PLCD4 PLOD1 PLPP4 PLXDC2 PNLDC1 POSTN PPARG PPM1N PPP1R14C PPP2R2B PRAME PRDM1 PRELP PRLR PRODH PROS1 PRSS8 PSORS1C2 PTPN3 PTPRZ1 PYY QNG1 RAB15 RAMP1 RARRES2 RASD1 RBFOX1 RBM46 RGS5 RND3 ROBO1 ROR1 RRAGD RTN4RL1 S100A11 S100A12 S100A14 S100A16 S100P SALL3 SAT2 SATB1 SCG3 SEL1L3 SELENOW SEMA3G SEMA6A SERPINE2 SFRP1 SGK1 SH3TC1 SHE SHISAL2B SKAP2 SLC16A10 SLC18B1 SLC2A1 SLC2A14 SLC2A3 SLC38A1 SLC39A8 SLC43A1 SLC4A8 SLC66A3 SLC6A15 SLC6A8 SLC7A1 SLC7A11 SMAGP SMPDL3B SOAT2 SOSTDC1 SOWAHD SOX11 SOX15 SOX17 SOX2 SOX3 SPARC SPATA22 SPESP1 SPP1 SSUH2 ST14 ST8SIA5 ST8SIA6 STAG3 STC2 STEAP1 STK31 STOM STRA6 SUSD2 SYT6 SYTL4 TAC3 TAGLN TAGLN2 TBPL2 TBXT TCEAL2 TCF7L1 TCL1A TCL1B TDRD10 TDRD12 TDRD6 TDRD9 TEX11 TEX14 TEX15 TFAP2C TFCP2L1 TFPI2 TIMP1 TKTL1 TLDC2 TMEM132B TMEM178A TMEM47 TMEM64 TMT1A TMTC1 TNFRSF12A TNFRSF8 TNIK TRANK1 TRH TRIM38 TRPC5 TRPC6 TSHZ1 TUBA4A TUBB2A TUBB2B TUBB8 TUSC1 UMODL1 USP44 USP6 VAT1L VCAN VENTX VLDLR VSTM2B VSX2 VWA1 WFDC2 WNT2 WNT2B ZHX2 ZIC2 ZIC3 ZIC5 ZNF492 ZNF667 ZNF727 ZNF736

Column: pgen.1011080.s007.xlsx-Table_S1-Table_S1_The_list_of_sgRNAs_targeting_422_coding-genes_and_50_non-targeting_control_sgRNAs
Caption: **S1 Table**  The list of sgRNAs targeting 422 coding-genes and 50 non-targeting control sgRNAs.(XLSX)  Click here for additional data file
Genes (419): AASS ABCA4 ABHD12B ACE ACSF2 ACTA1 ACTG2 ADAM19 ADAM8 ADAMTS19 ADM ADTRP ALOX5 AMER2 ANGPTL4 ANHX ANKRD2 ANKRD55 AP1M2 APELA ARRB1 ARRDC4 ATP10A ATP6V0A4 ATP7B BCAT1 BNC1 BRDT C1orf115 C1orf21 C1orf226 C5orf47 CA14 CA2 CACHD1 CACNA2D2 CALB1 CAPN13 CAV1 CAVIN3 CCKBR CCN1 CCNO CD109 CD200 CD24 CD38 CDC50B CDCP1 CDH1 CDH4 CDH5 CDKN2C CDX1 CER1 CFAP251 CFAP95 CHCHD2 CHI3L2 CLDN3 CLDN4 CLEC4D CLU COL18A1 COL1A1 COL23A1 COL26A1 COL6A1 COLEC12 COMT COTL1 CPXM2 CRABP1 CRHBP CRIP1 CRIPTO CTSC CXCR4 CYP1B1 CYP26A1 CYYR1 DACT2 DAZL DBNDD1 DBNDD2 DCAF4L1 DCAF4L2 DDAH1 DDX4 DDX43 DEFB1 DEPP1 DLL1 DMKN DMRT1 DND1 DNMT3B DOCK2 DPPA3 DPPA5 DUSP6 EFNA5 EGFR EID3 ELAVL2 ELOVL3 EOMES EPB41L3 EPHA2 ESAM ETS2 ETV5 EZHIP FAM124B FAM162B FAM20A FAM20C FAM9C FBXO15 FGFBP3 FHL1 FLT1 FMN2 FNDC4 FNDC5 FRAS1 FST FUCA1 FXYD3 FXYD6 FZD2 FZD7 GABRA3 GAL GATA4 GFPT2 GIP GJA1 GLIPR1L1 GLIPR2 GMPR GNG4 GPC3 GPC4 GPC6 GPR176 GPRC5A GPX2 GSN GSTA1 GSTA2 GSTA3 GSTA4 GTSF1 GULP1 HAPLN1 HAS2 HENMT1 HLA-DPA1 HLA-DPB1 HLA-DQB1 HMGA2 HORMAD1 HOXA1 HOXA7 HOXB2 HOXB3 HPGD HS6ST1 ID3 IFI16 IFITM1 IFITM2 IFITM3 IGF1 IL12B IL6R IL6ST INSYN2B IRX2 IRX4 IRX6 ITGB4 KANK3 KANK4 KCNMB1 KCNQ2 KCNV2 KCTD14 KHDC3L KIF1A KLF4 KLHL13 KLRB1 KRT19 LAD1 LAMA4 LBH LCK LCP1 LDB2 LDLR LDOC1 LEFTY2 LIN28B LIN7A LPIN1 LRAT LRRN1 LUZP4 MAEL MAGEA12 MAGEA3 MAGEA4 MAGEA6 MAGEB1 MAGEB2 MAGEC3 MAN1C1 MAP7D2 MARCKS MBP MEIOB MEIS3 MGLL MGST1 MIA MT1F MT2A MYZAP NANOS3 NECAB1 NEFM NELL2 NETO1 NLRP2 NLRP7 NLRP9 NOTCH3 NRCAM NRK NTS OCIAD2 OLFML3 OOEP OTX2 OVOL2 P2RY1 PABIR3 PCDH18 PCDH7 PCDHB7 PCP4L1 PCSK1N PDPN PDZD4 PEA15 PFKP PIWIL1 PIWIL2 PKP3 PLAAT3 PLBD1 PLCD4 PLOD1 PLPP4 PLXDC2 POSTN PPARG PPM1N PPP1R14C PPP2R2B PRAME PRDM1 PRELP PRLR PRODH PROS1 PRSS8 PSORS1C2 PTPN3 PTPRZ1 PYY QNG1 RAB15 RAMP1 RARRES2 RASD1 RBFOX1 RBM46 RGS5 RND3 ROBO1 ROR1 RRAGD RTN4RL1 S100A11 S100A12 S100A14 S100A16 S100P SALL3 SAT2 SATB1 SCG3 SEL1L3 SELENOW SEMA3G SEMA6A SERPINE2 SFRP1 SGK1 SH3TC1 SHE SHISAL2B SKAP2 SLC16A10 SLC18B1 SLC2A1 SLC2A14 SLC2A3 SLC38A1 SLC39A8 SLC43A1 SLC4A8 SLC66A3 SLC6A15 SLC6A8 SLC7A1 SLC7A11 SMAGP SMPDL3B SOAT2 SOSTDC1 SOWAHD SOX11 SOX15 SOX17 SOX2 SOX3 SPARC SPATA22 SPESP1 SPP1 SSUH2 ST14 ST8SIA5 ST8SIA6 STAG3 STC2 STEAP1 STK31 STOM STRA6 SUSD2 SYT6 SYTL4 TAC3 TAGLN TAGLN2 TBPL2 TBXT TCEAL2 TCF7L1 TCL1A TCL1B TDRD10 TDRD12 TDRD6 TDRD9 TEX11 TEX14 TEX15 TFAP2C TFCP2L1 TFPI2 TIMP1 TKTL1 TLDC2 TMEM132B TMEM178A TMEM47 TMEM64 TMT1A TMTC1 TNFRSF12A TNFRSF8 TNIK TRANK1 TRH TRIM38 TRPC5 TRPC6 TSHZ1 TUBA4A TUBB2A TUBB2B TUBB8 TUSC1 UMODL1 USP44 USP6 VAT1L VCAN VENTX VLDLR VSTM2B VSX2 VWA1 WFDC2 WNT2 WNT2B ZHX2 ZIC2 ZIC3 ZIC5 ZNF492 ZNF667 ZNF736

Column: pgen.1011080.s013.xlsx-Table_S7-Table_S7_Primers_used_in_this_study
Caption: by PCR no extracted genomic DNA from each colony using primer pairs listed in **S7 Table**  Primers used in this study.(XLSX)  Click here for additional data file
Genes (16): ACO1 EOMES H4C3 NANOG NANOS3 NOMO2 POU5F1 PPIA PRDM1 RPL11 RPL37A SOX17 SOX2 TCL1A TFAP2C VCP

Column: pgen.1011080.s010.xlsx-Table_S4-Table_S4_Differentially_expressed_genes_between_PGCLC_WT_and_PGCLC_KO_by_DESeq2_FDR-adjusted_p-value_0_05
Caption: TCL1A deletion does not seem to affect germ cell fate specification (Fig 3K and **S4**)  Differentially expressed genes between PGCLC_WT and PGCLC_KO by DESeq2 (FDR-adjusted p-value ≤ 0.05).(XLSX)  Click here for additional data file
Genes (19): CD81 FRAT2 H4C3 HNRNPH1 ICE1 MGA NETO2 RPL11 RPL14 RPL19 RPL23 RPL32 RPL34 RPL37A RPLP2 RPS11 RPS8 TCL1A TPT1

Column: pgen.1011080.s010.xlsx-Table_S4-Unnamed_8
Genes (39): AARS1 ACO1 ANKRD13C AZIN1 CALU CLIC4 CNDP2 DHCR24 ECE1 ETNK1 FRMD6 FSTL1 MCM3 MSN NCAPG2 NOMO2 NT5C2 P4HB PFKL PLOD1 PLS3 PPM1H PPP2R1B PRKAR1A PSAP SEC23IP SHPK SLC2A3 SLC37A3 SLC44A2 SLC5A6 SMARCA1 SS18 TARDBP TM9SF2 TRNT1 VCL VCP ZMPSTE24
